Gene lists read by software from the paper's tables and supplementary files (Rummagene). Names were converted to human gene symbols, whatever the organism studied; row order is not kept.

Genes (27): A1BG, A2M, APOA1, APOA4, AZGP1, C3, C4A, C4B, C4B_2, CP, FGA, FGB, FGG, GC, HBB, HP, HPR, HPX, ITIH2, ITIH4, ORM1, ORM2, SERPINA1, SERPINA3, SERPINC1, TF, TTR
Column: ao4c05624_si_003.pdf-0-ALB

Genes (19): AFM, AHSG, APCS, APOA2, APOB, APOE, C9, CFB, CFH, GSN, HBA1, HBA2, HBD, HRG, ITIH1, KNG1, LRG1, SAA1, SERPINA1
Column: ao4c05624_si_003.pdf-1-CLU

Genes (26): A1BG, A2M, APOA1, APOA4, AZGP1, C3, C4A, C4B, C4B_2, CFH, CP, FGA, FGB, FGG, GC, HBB, HP, HPR, HPX, ITIH2, ITIH4, ORM1, ORM2, SERPINA1, SERPINA3, SERPINC1
Column: ao4c05624_si_003.pdf-2-ALB

Genes (20): AFM, AHSG, APCS, APOA2, APOB, APOE, C9, CFB, CLU, GSN, HBA1, HBA2, HBD, HRG, KNG1, LRG1, PGLYRP2, RBP4, SAA1, SERPINA1
Column: ao4c05624_si_003.pdf-3-ITIH1

Paper: PMC11739973
